Paper: PMC12556223
Source: Rummagene, which extracts columns of genes from supplementary tables. Genes are given as human symbols even where the study used another organism, and not in the table's order.

Column: BLOODA_ADV-2025-016213-mmc2.xlsx-5C_-_DEGs_after_vs_before-gene
Genes (901): NUB1 P2RX7 ATP6V0B SLC38A2 DDX17 AFF1 CREG1 NFE2 MKNK2 YIPF4 SCIMP NUP50 BBX PROK2 XIAP DUSP11 CHIC2 CRYBG1 CDS2 MRPS5 BAZ1A PAK1 HERPUD2 ZNF217 ARFIP1 MIS18BP1 PLCB2 SLAMF7 ABHD5 STAT1 EVI2B HIF1A PFKFB3 PSME2 SERPINB1 SMCHD1 NCOA4 PRRG4 DHRS7 TBXAS1 HNRNPR HIPK3 MAP4K4 CAMK2D DEK IRF1 CXCR1 RBM47 TMX1 ANXA2 IFIT2 RHBDF2 SHFL ADAM8 RNF13 DNAJA1 ZNF267 ANKRD13A MAFF EXOC1 HNRNPA1 PHC2 BAZ2A PIAS1 IRAG2 EIF1 DDX5 ARF3 OTUD1 ATP6V0D1 SLA PYGL PAK2 MAX ANXA3 CYLD CD164 MXD1 H2BC21 ATP6V1B2 YWHAZ LAMTOR4 RCBTB2 FAM78A TKT GBP2 GBP4 BATF2 PTGES3 CALHM6 ZFP36 MAFB MT-ND4 LPCAT2 CD300E CD55 CXCL10 PTPRE CMPK2 PLAAT4 TRIM22 DYNLL1 PSMB8 STX3 TNFAIP3 CARD16 SRGN USP33 HMGB2 PLAC8 DGAT2 DDIT3 SNX20 RPAP3 APBB1IP CYTIP LYSMD2 NLRP3 PIM2 DOK3 FBXL5 CASP4 HIPK2 ARID4B ZNFX1 MRPL18 MLF2 RBCK1 STAT5B VSIR ACTR3 SH3GLB1 CNIH4 GCNT1 CSNK1D MIA3 KARS1 MT-ND1 BTN3A1 TPCN1 RESF1 SARAF GCA LUC7L3 MAP3K7CL YPEL5 APOBEC3A P2RY13 GNG2 CHORDC1 FRAT2 TLR1 NUCB1 SNX6 MX1 RARA SELPLG NAGK LGALS8 EFHD2 MAT2B SMAP2 TRIM69 KLF3 LILRA5 SAMD9 C5orf15 XKR8 EIF2AK2 ZNF24 ALOX5AP SOCS3 CLEC2B IFNGR1 ARHGAP9 ME2 GSDMD MT-ATP8 TFEC B3GNT5 ATF4 UBQLN2 CD59 GSPT1 UBA6 LBR PPIL4 GLIPR2 DEDD2 APOL4 RBM3 FAS PTPN1 PTPRC SP100 MIDN GSTK1 MNDA IL17RA FOXN2 GIMAP4 ARHGDIB SAMD4A CD2AP TSEN34 AQP9 DUSP1 R3HDM4 WSB1 CDKN2D P2RY14 NABP1 GLRX ETV7 OPTN RALBP1 CAPZA1 LY96 SUSD6 ACSL4 TP53 RHOQ SH3BP2 NMI TRIB1 DNMT1 CXCL16 CD14 TMEM106B CDC42 STIP1 DUSP6 CR1 NFAM1 PTAFR TMSB4X MYCBP2 NUAK2 DCAF7 N4BP2L1 LMNB1 PPP1R11 C14orf119 ZNF281 RHOA PLBD1 GPR65 PPP1CB CALM1 C5AR1 STAT3 PSMB9 CEBPD ARHGAP25 GALM RPL4 SNX1 LIMD2 DR1 SLC1A5 N4BP2L2 TLN1 APOBEC3G DENND5A TREM1 GLUL MYO9B TNFAIP2 JUNB CNN2 CEP63 KCTD12 SOS1 MORC3 CYBB HERC5 SERPINB9 CCR2 TANK PIM3 XPO6 HAPLN3 ICAM1 ERGIC1 RIGI GCH1 C1GALT1 PRKCD ARLN ELMO2 OGFRL1 HNRNPH2 DAZAP2 APOL6 TMX4 CNPY3 USP1 SRSF5 GAPDH AKAP13 RNF10 LILRB2 GBP3 IL6R PPP1R15A TAP2 SEPHS2 KIF5B FKBP1A SMCO4 JAML SPI1 PADI2 PRPF38B TLE3 LAP3 ID2 RABGAP1 IL1B LSP1 PER1 TXNIP FBXO6 RPS7 MYADM BASP1 GLS PPIF SLK CALM2 IRF5 HERC4 VAPA GBP5 IFIT3 MT-ATP6 CHSY1 IRF2BP2 TLR2 KLF6 MT-CO3 GBP1 TAGAP VCPIP1 ERAP2 ST3GAL5 EIF4G3 EMP3 PDLIM7 IST1 PNPLA2 OAS1 MTPN IFI16 DLGAP4 ARL5B SRRM2 TSC22D3 PSMB3 RNF213 PITPNA SIGLEC10 MSRB1 RPL13A FAM53C DECR1 PTP4A2 HNRNPF SPART PIK3AP1 OGA OAS2 MVP ADM B4GALT1 SIPA1L2 CPSF2 EXOC6 SRF CHD1 ADAR RPS29 CASP8 HCLS1 SENP6 VAMP5 MARCHF1 ADGRG3 TMEM60 ANKRD44 FBP1 DYSF ETS2 TNKS2 ADGRE2 SECTM1 IFNAR1 RGS18 CYP4F3 RHBDD1 MAPKAPK2 KCNJ15 LASP1 GNAS RPS11 IFNGR2 UBE2D1 RBM39 PSMA3 MMP25 NIN CD53 NINJ1 TCIRG1 ANPEP SDAD1 EGR3 PLP2 RILPL2 ANTXR2 FTH1 TRANK1 ACTR6 CLEC7A EGR1 GNAI2 PARP9 HCAR2 WDR44 BTG1 VPS13C ZBP1 SYK FOS GPBP1 PPP2R5A ATG16L2 S100P MAPK14 GIMAP8 PSENEN IFRD1 PIM1 ATP6V1A ACTG1 APOL1 ATF6 MT-ND3 ITPRIPL2 C21orf91 TRIM27 RAC2 STAT2 FOSL2 HSPA1B RSAD2 SEMA4B IER3 NCOA7 STK38 RALB CHST15 IFITM3 NFKBIZ TAPBP LST1 WIPF1 CCT4 TERF2IP ATP6V1G1 SSH2 MAP3K2 SLC11A1 NEXN DUSP2 RPL35A CD302 RPS14 PABPC4 RASGEF1B LCP2 SNTB1 POMP ZBTB7B RHOG TMEM131 KDM6B TBL1X ZFP36L1 SPATA13 PARP12 NAMPT MAP2K3 HHEX LRRC8C MLKL RRAGC AMPD2 PHF12 SLC6A6 STK17B PLEK MSN COPG1 PLEKHO1 CHD2 LRRK2 FOSL1 IFI30 SMAD3 MACROH2A1 IKZF1 RALGAPA2 HLX BCL6 MBP TNFRSF1A RPL23 MT2A LPIN2 ARHGEF3 IL13RA1 BCL3 PECAM1 USP25 FNDC3B CHMP5 STK4 ADRB2 TOP1 SGK1 APLP2 CCNI TRIM25 GPBAR1 MME SERPING1 PSTPIP2 ATP11B KIAA0040 TPT1 IFI44L XRN1 FGD2 ARPC2 CDIPT FZD2 ECE1 CSRNP1 ARHGEF2 CTR9 DOCK8 FMNL1 SLFN11 IL1RN ARHGAP30 ARPC5 YRDC PHF23 G0S2 ASAH1 SLC3A2 PTPN6 IFIT1 TLR7 CCDC71L XAF1 RAB27A BST2 CLEC4D PARP14 FRAT1 SQOR SCARF1 CD40 RGS2 GNB4 IL1R2 MT-ND2 TUBA1B ETV6 WAPL EPS15 TUBA1A STX11 CXCR4 IDO1 FAM107B STX7 CIRBP CD93 TNFRSF1B TNFSF13B PSMC6 PML CBX4 CD83 TRIM8 IRS2 ITGB2 CCNL1 PLK3 IFNAR2 THBD SEPTIN9 CBR1 ABTB1 NFE2L2 PRR5L CD82 HSPH1 SH2D3C XPO1 VAMP3 TMEM140 SETX IER5 MYOF CSF2RB CEBPB LRG1 AIM2 RXRA B4GALT5 TNFAIP6 SLC71A2 PLSCR1 GIMAP7 SOCS1 ARRDC3 CASP10 OAS3 DDX3X SAMSN1 DAXX OAZ1 H3-3B PGD SLAMF8 FPR2 LPAR6 RAP2B CCR1 ERLIN1 DDIT4 CUL1 PADI4 DHTKD1 MT-ND4L NT5C2 TYMP MEGF9 HSPA6 NCOA3 CRISPLD2 ZYX NLRC5 PRKAR1A TIPE2 RNF141 BRI3 BRD4 KCNJ2 SORT1 PABPC1 SNX10 EEF1D GNAI3 BTG2 HSP90AA1 TRIM38 PGS1 HK1 CAPZA2 DDX60 SH3BGRL3 CASP1 SLC40A1 HNRNPA2B1 PUM2 SLC15A4 CDC42EP3 SBNO2 NBN RAB3GAP2 MT-CYB HM13 PRKACA DAPP1 HSPA1A ARHGAP17 FAM8A1 DDX60L SAMD9L RNASET2 NUP62 PTGS2 CKAP4 SP110 SAT1 NFIL3 FCGR3B CGAS MCL1 APOL2 S100A4 IGSF6 C3orf38 DDX23 ITGAX LACTB MAPK1 NRBF2 TPM3 LMO4 RNF19B TSC22D4 RBMS1 RAB12 TLR5 FYB1 RPS16 PTEN TPM4 ADGRE5 HNRNPDL FFAR2 GPCPD1 DNAJC13 SCAF11 RAB14 S100A6 RAF1 EPSTI1 ITPRID2 DCAF12 IFIH1 CERT1 EAF1 LAMP1 BCL2A1 LHFPL2 PRPF40A FGD3 TLR8 STK40 ACTB ELOVL5 IRF7 PFN1 AP5B1 PELI1 DTX3L RPL28 DDX21 CDC42SE2 TAP1 NLRC4 CFL1 LMO2 WARS1 CNDP2 ANKFY1 TIFA ISG15 UBE2L6 RPL9 TRIM21 PTK2B SRP54 LPAR1 VPS37A LARP1 STAG2 LRRC25 LRRFIP1 STEAP4 ANP32A NUMB DYNLT1 SCO1 NFKBIA HCAR3 GRK6 TUT7 KLF2 FAR1 ICAM3 MYO1F MCTP2 ISG20 UBC LIMK2 IER2 ATF5 TNFAIP8 FAM111A PPP2R2A FURIN GK RERE VIM ETNK1 ARCN1 ELF4 ZNF394 BACH1 SHKBP1 MSRB2 APAF1 SSB PHF11 ALYREF FKBP8 MYH9 MOSPD2 SCO2 CEACAM1 FNIP2 TOPORS IFIT5 NIBAN1 METRNL EVI2A HBEGF SPTLC2 ARRB2 PLAUR DENND3 PDE4B PSMA4 PILRA IRF2 SERPINA1 ETF1 SF1 FAM241A HSPA8 IFITM1 IVNS1ABP ZFP36L2 RASSF2 FGL2 PHACTR1 APOL3 UBXN4 RB1CC1 BOD1L1 NOTCH1 RNF115 BTN2A1 MITD1 ARHGDIA LAPTM5 HSP90AB1 IFI35 STOM WDFY3 ADD3 TNFSF10 FGR IRF8 TNIP1 CD300A RNF149 ATG3 CREBRF RTN4 LCP1 VRK2 CITED2 H2AC6 MARCKS SLC2A3 IDI1 CXCL8 GRINA VAMP2 PCBP1 ZC3HAV1 PHF21A TRAFD1 ANKRD22 RHOB RIPOR2 SAMHD1 CDA OGFR KLF4 JAK2 TRIM56 FCGR1A CLTC PRDM1 CD274 CASP5 NT5C3A MT-ND5 TDP2 RPL5 CD69

Column: BLOODA_ADV-2025-016213-mmc3.xlsx-1C_-_DEGs_CGD_vs_HC-gene
Genes (825): HADHA RPL3 MGAM ZFP36 DICER1 CHST2 FAM78A B4GALT5 TPP1 ANXA1 ACTN1 RPL30 S100A4 BOD1L1 SNX20 MGST2 FAM217B AMD1 APOBEC3A JARID2 KIAA0319L KLF13 MME RGS18 OAS3 SIGLEC14 HOOK3 CFD RAB3D RBM25 CALM1 SMAD3 HSH2D LTA4H UBE2L6 CHMP1B CD63 UBC GNAI2 KCNJ2 IL16 MLEC MLF2 IFITM1 PLA2G7 MBOAT7 STK4 CD48 RAB8B TMPO TMSB4X GSN HSD17B11 CASP1 DRAM1 PIK3R5 ZNF652 USP10 MAPKAPK2 CSRNP1 SWAP70 IL10RA PPIF PADI4 YWHAB SKAP2 FKBP8 PAK2 TRANK1 ATP6V1B2 RPS16 HLA-F NFKB2 DENND5A PIK3AP1 BTN3A1 WSB1 MT-ND3 RSAD2 RAB27A REEP5 TIMP1 AGO4 CCNL1 MBD6 CXCL8 IFIT2 AGTPBP1 JAML INKA2 PHOSPHO1 SARAF ISG15 RAP2C ANTXR2 CXCR2 HDAC9 SFPQ MT-ND2 TMEM138 MTARC1 RNF19B ARLN GBP1 PDE4B ATP1B3 CRTAP GBP2 CYSTM1 TBC1D2 RACK1 DUSP2 IFITM3 DSE CLEC4D ARPC3 PTPN12 PRDM1 LBR S100A12 EHD1 NFE2 RHOA PIK3CD ASRGL1 PSTPIP2 RPL23 NFKBIZ COMT SKIL ZFP36L1 DDX60L TRIM38 VAMP2 RPLP1 PLPPR2 ATP6V1C1 CAPZB PSAP SCO2 TAP1 AKT1 APOL2 U2AF2 GPR65 IRF7 RAC1 LRRK2 LAMP1 THBS1 CD83 ST3GAL2 PLEK FUT4 GBP5 CAST DOK3 NCF2 HDGF HLA-DQA1 IL6R CXCR4 UCP2 COXFA4L3 HIPK3 ZBTB7A PPP3CA NMI TMEM205 FAS CD302 PIK3R1 EPSTI1 IER2 MYH9 PACS1 CYP27A1 RPS8 CFLAR HCK NRIP1 IFI16 H3-3B LYSMD2 MAPK1 MSRB1 DNAJA1 UBE2Z EHD4 UBN1 SPEN WDR1 CDC42EP3 GIMAP1 STEAP4 TAGLN2 PTGER4 NT5C3A TNFRSF10C MGST3 LGALS3BP IMPDH1 EEF1A1 LRG1 FAM8A1 GCA TKT CTDSP2 RNF213 P2RY13 JUND POU2F2 AHR RBCK1 IFI44L TMEM140 SHFL TIAM1 ISG20 MRAS CPPED1 IQGAP2 CTSC SAMD9 RERE LSP1 SECTM1 SERPINB9 PLIN2 RPL34 ZCCHC2 HLA-DPB1 FCGR3B LAT2 LYN TRAF3IP3 SGK1 TMEM123 CCL3L3 RNPEP CYP1B1 CD58 RPL10 PECAM1 HLA-C UBE2J1 ZC3H12A ADM TMEM176A EEF1D BID TBC1D14 ADSS2 GADD45B H2AZ1 TRIOBP PLCB2 SERINC3 TCF7L2 MT-ND4 IGF2R TAPBP SQOR FKBP1A TNFAIP3 PCGF5 RPL5 PSMB9 FCER1G MT-CO3 ZC3HAV1 PTK2B MGST1 CSDE1 MS4A14 PATL1 SRI CREB5 MRPL33 SRGN MS4A6A NIBAN1 SULF2 LCP2 NDEL1 MT-ATP8 SELL RIGI ID2 ANXA5 TFEC RPS24 GPR84 ATP5IF1 SIGLEC1 CD53 FKBP5 ATP5F1E PLAGL2 VSIR ARHGAP25 B2M MSN TNFAIP2 SORL1 DHRS7 PGK1 FCN1 SLC20A1 ZBTB18 SNN NAMPT TNFSF13B CLEC12A MYO9B IFIT1 IER3 MAFB ABTB1 FCGRT MARCKS SAMSN1 EIF1 GIMAP4 EMB LACC1 MAP3K8 HLA-DRB1 SERPINB1 STX11 SPI1 ATP6V0D1 RAB5A PNRC1 TLR2 MYL6 DMXL2 KCTD12 IFIH1 ETF1 IFNGR2 KDM4B RILPL2 HIVEP1 LY6E POLR1D TMT1A PSME2 NFKB1 SAMHD1 HLA-DRA CYLD TECPR2 PLAUR PPP1R15A SULT1A1 SON FOSL2 IKBKE RTN3 FMNL3 OAS2 VASP ICAM3 STARD4 PARP14 CEBPD LAMTOR4 HLA-DPA1 CR1 CBFA2T3 FFAR2 SAMTOR ITGAM CTSS SEPTIN7 CEBPA BTG2 TRIR TACC1 INPP5D PCBP2 RESF1 SH3BGRL3 CKAP4 PLCG2 WAS ARID3A CHI3L1 ELF1 GAPDH SLC15A3 SLC24A4 TXNIP TRIM25 TPT1 RPS14 CST7 SIRPA FKBP15 BCL3 SERF2 CHMP5 SLC44A2 VIM AKNA LPCAT1 PRKAR1A HSDL2 C5AR2 ARHGAP9 ANP32A CTDSP1 RNASET2 BCL6 GIMAP7 SUN2 PGD FTH1 NHSL2 RASSF3 TLR4 RPL7 PTGS2 ALOX5 CTSH MEGF9 RPL4 MBP BRI3BP FOS SIRAL2 EEF1B2 PSME1 TAGAP IER5 PLSCR1 CD33 LILRB2 DTX3L SYK TMBIM6 OAS1 ATF5 CASP4 CSF3R IFIT5 GSTP1 ADAR SPTLC2 HVCN1 PTEN CRLF3 CEBPB IVNS1ABP NCOA4 SEPTIN9 STAT1 ACTR3 CAT HELZ2 RICTOR FLOT1 SEMA4B MT-CYB RHOQ AHNAK MXD1 CASP8 UBA52 NACC2 STAT2 TM9SF2 KIAA0040 MPP7 GPBP1 XAF1 CCL4L2 BST2 LIMS1 SRC IRF9 LASP1 CLEC2B RPL6 MT-ATP6 RPL22 PAG1 TANK BIRC3 CNPY3 GAPT RXRA VCL EIF4B SAMD9L RAB11B CD44 EGR1 PLP2 TGOLN2 ARHGDIB TICAM1 ICAM1 HNRNPK MTCH1 NFXL1 GRN ITGAL SLAMF7 CANX IFI44 ARHGAP31 CCL3 RYBP HCLS1 CXCL16 ENG STAT6 UBA1 GNAQ TGFBI ZFP36L2 PARVG NBN PYGL RAB31 TRIM22 ARF3 SQSTM1 EIF4E3 CYP4F3 MNDA HHEX EEF2 ZNF106 HERC5 ARF4 DAPP1 FLI1 FPR1 TNF APOL3 NFKBIA TRAPPC1 VAPA FAM107B KCNE3 CCNY SP110 HMGB2 HNRNPU SLC25A37 MAP3K1 STK10 RASGRP4 PTGIR MT2A SLC2A6 CAB39 LY86 G0S2 IL1RN HEBP2 RNASE6 ZNF467 ACSL1 VNN2 ATP5F1A DUSP1 TNFAIP6 ACTR2 APMAP CIDEB GLRX RPL28 LFNG STK38 CALM2 PNPLA2 RPS2 NFE2L3 SLC8A1 CARD16 GLIPR1 NABP1 LIMK2 APOL6 SESN3 ZNFX1 ACOX1 EIF4G2 CCR1 SKI AZIN1 PEA15 GLIPR2 NFE2L2 MX1 BAZ1A EIF2S3 RNF144B CSF1R UBE2D1 RCSD1 GRK2 LAIR1 CALM3 ANXA6 HLA-A TNIP1 CPD FAU RPS29 GRB2 ATP6V1A ANKRD12 HNRNPUL1 IFIT3 N4BP1 HLA-DQB1 KCNAB2 KDM6B TMEM176B RBP7 IL13RA1 CLIC4 RNF44 NFKBIB CHMP4B CCL4 KYNU PARP8 SLC40A1 ACTG1 C3AR1 FRAT2 CDKN1A NUP62 CD14 KLF3 SERPING1 IFI6 PPP4R1 RAP2B TLE3 LYZ NHERF1 H1-0 WASF2 LMO2 PARP9 TMX4 PTGER2 ACTB HIP1 C1orf122 IL2RG UBE2E1 RASSF2 H2BC21 BCL2A1 IFITM2 CARD19 RPS5 RBPJ RPS3A SHISA5 HIF1A RAB11FIP1 KLF2 GSK3B NXF1 ARF1 ERP29 JAK1 OAZ2 DRAP1 CD93 XRCC5 IL1B RPS6KA4 ECE1 FCGR3A TNFSF10 MAP3K7CL NPC2 SMCO4 KPNB1 GCH1 SIGLEC10 RBM47 CCNI LGALS9 PXN EIF2AK2 CDA FTL MT-CO2 SOCS3 STING1 PLAC8 IRF2BPL RELA TMSB10 BICD2 WNK1 TPCN1 RNF167 SCPEP1 IMPA2 RNF13 LMNB1 RNF130 NUB1 SP100 SPINT1 CKLF CAMK2D PIM2 HIVEP3 TYMP IKZF1 PABPC1 LPGAT1 MAST3 CBL CMTM6 TAP2 SERPINA1 B4GALT1 RPH3A PRKACA ZNF770 PDLIM5 PSME3 MS4A7 PYCARD IGSF6 KLF6 MTF1 XKR8 RAP1B TBL1X SRRM2 GBP4 NFIL3 PHF11 LTB OASL RFLNB LAP3 CEACAM3 TRIB1 GRINA CD52 LY96 HSPA5 AMPD2 MX2 NINJ1 MT-ND5 NFKBIE CREBL2 RPL10A SEC14L1 LILRB1 SAT1 JUNB PIM3 ANXA11 ALOX5AP RGS2 TALDO1 IFNAR1 GRAMD1A AQP9 RAB5B IQGAP1 ABHD2 CELF2 ACTN4 MYD88 SLC43A2 RHOB CD151 CLEC4E PRPF38B MMP25 YY1 HPCAL1 OAZ1 RAB2A PFN1 ZMIZ1 MARCKSL1 GRK6 MICAL2 TAOK3 MBD2 CAMK1D OGFRL1 MIMS2 CYBRD1 G6PD APLP2 PRDX5 KMO PLBD1 SELPLG CD74 BIN2 CD300LF EVI2B LILRA2 UBL5 ATP6V0B BSG FYB1 SLC39A8 ZNF217 MKNK2 TSPO RELB MIS18BP1

Column: BLOODA_ADV-2025-016213-mmc3.xlsx-S1B_-_DEGs_CGD_vs_HC-gene
Genes (98): GBP5 GPR171 MX1 SATB1 TNFAIP3 PARP9 SMAP2 ALOX5AP ADAM8 BHLHE40 UCP2 PSME2 IFI44L MS4A1 HLA-DQA2 CD2 SESN3 SELL HLA-DQB1 ZBTB16 RPS4X HLA-DRB1 CLK1 BTN3A2 ERAP2 CBFA2T3 RPLP2 CCR7 RPL4 KCNG1 ZC3H12A IFI6 HLA-A BTG1 GPR183 YBX3 EPSTI1 EIF2AK2 HLA-DPB1 CD82 JUND RPS8 TMEM123 KLRG1 GZMA SKIL IL2RG CD52 TRIM22 DENND3 IRF9 CTSW RPS14 BIRC3 SNX9 ISG15 PDZD4 NFKB2 IER5 CD74 GZMK XAF1 HLA-DRB5 IL32 NFKBIA SAMD9L STAT1 RPL27A GBP4 BCL3 AHNAK ITGB1 ISG20 MDFIC OAS2 ARL6IP5 RPS26 HLA-DPA1 EFHD2 RGCC PLEKHA2 CD38 EEF2 LY6E TAP2 RPL7 CXCR4 PIM2 HLA-C ITGB2 PRF1 PRDX5 ARHGAP25 TBC1D9 LTB NKG7 B3GNT7 KLRB1

Column: BLOODA_ADV-2025-016213-mmc3.xlsx-4C_S6DE_-_DEGs_IFNGvsUnstim-gene
Genes (1716): LGALS8 AMPD2 RPL13 IL17RA KLF13 ALAD PSIP1 LARP1 TOP1 SIRPB2 RPL39 KIAA0040 PRR5L NCF4 HSPA5 ASGR1 CHST15 IGSF6 CAMLG CD302 DNAJA4 HNRNPA1 CMTM7 CCL4L2 B2M EPB41 RDH11 STEAP4 GIMAP4 GNG2 UBQLN2 FGR SMAD3 EIF4E2 SHISA5 AMD1 MAP3K7CL EPB41L3 HIPK3 SEC61G SAMSN1 PTPN1 ANKRD44 HNRNPH2 SRP54 LAMTOR4 IL4I1 CSF3R GSTP1 SP110 CD38 EIF4A2 GTF3C6 KCTD20 MBD2 RAB12 TRIR TEP1 CTSA PLSCR1 ENY2 STIM1 SH2B3 CAMK1 TMED9 TRPS1 GBP1 SKI RHOT1 OAZ1 ANKRD22 HK3 CLEC4D TMED2 ITPK1 PDXK BSG TIFA MYO1F SLC12A6 CLEC12A ADH5 PRRG4 VPS13C PDIA6 ZYX SLC36A4 TMC8 RAP2B FBXL5 ISG15 MAP3K1 UBE2F AGAP3 CD163 CYBRD1 ADPRH TNIP1 ZNF516 ERGIC3 CBFA2T3 SQOR GNAI3 SEC31A CD83 PSMC2 ZNG1A PRPF3 RILPL2 BTBD2 UBA52 PRKCB MTPN CYCS NOD2 AP1S2 YWHAH BICD2 ZMIZ1 RBL2 PPP3CA ASAP1 TSPAN14 ST3GAL6 MARCKS LYN SLC1A5 TRAF3 TMEM126B RIPK2 MOB1A BRI3 ANXA2 CMKLR1 SNX6 KYNU ASCC3 TNFSF12 KCNQ1 RPS13 PARP14 NCOA7 SIGLEC10 DUSP6 PLIN2 NDRG1 FFAR2 PNRC1 VEGFA RPS6KA3 SP100 RAB11FIP4 CASP7 TNFAIP3 STK38 ZNF652 PSTPIP2 DRAM1 PLA2G7 AAMP HM13 MYO5A PIK3R5 SECTM1 HNRNPF MMGT1 UBA6 RPS4Y1 ATP1B1 FAM135A FXYD5 MTARC1 LPP CORO1C PSMB4 CCR1 RPL27A ACBD5 TIPARP EVI2B TMPO CCNL1 CTSB PTAFR SPEN SAP18 OSBPL8 IFITM1 RALGAPA2 MRPL18 NECTIN2 AGTPBP1 TLR7 WARS1 XBP1 IRF9 BNIP3L OAS3 GSDMD RIPOR2 RXRA RGS2 SHTN1 MBOAT7 SAMHD1 CPM RNF144B CD4 MSRB2 TST MAN1A1 TMEM205 PTTG1IP IRS2 PFDN5 CREG1 MX1 PCNX1 TMEM167A ZNF395 IRF2 RPL34 LDHB GNA13 GOLM1 SLC24A4 MIB1 NAP1L1 OCEL1 QPCT UBE2L3 PHB2 IFITM2 PDK4 WDR26 TCF7L2 LPAR6 POU2F2 GAPDH CD244 UBL3 RPL15 IDO1 CMPK2 WAC TGM2 PRDX6 NMT1 DCP2 ATP5MJ TRIQK FOSL2 MYO1E HPS5 GDE1 SIN3B ATP1B2 MTMR3 OAZ2 C1GALT1 TMSB10 LUC7L3 LFNG CDC73 TRIOBP ATG16L2 DNAJC10 ZBTB4 EFHD2 TESC CPNE2 UBB FTL HLA-B IL15 NUB1 HELZ IFNGR2 CBX1 BATF2 SSH1 PLPPR2 ADI1 IER5 TOB1 OASL XAF1 ZNF267 LRRC25 CSK PLAGL2 ILK ALOX5AP PCBP2 RPL18 DOCK10 CCT2 NRGN ATP6V1A C11orf58 PSAP CSDE1 NARS1 CTSZ RAB20 GNB4 ANAPC16 RPL13A RPS3A OPN3 HP1BP3 LPCAT2 MAP3K5 SGK1 HBP1 FMNL2 IRF2BP2 CAMK2D CBX3 CYB561A3 FAM53B ARHGAP31 CCND3 NBN CXCL11 CHP1 C5orf15 TKT CTDSP2 HLA-A SAMD9L EIF3A NUP62 ZBED5 IFNAR2 GLT1D1 ATP6V1G1 SSBP1 BCL2L1 TGOLN2 TLR2 CAST SPG21 MPP1 GASK1B BAZ2A GCLC APLP2 FAM110A CUTA MIA3 RASGEF1B MCL1 TMEM268 PRNP SAMD1 LGALS3 TRIM69 CCR5 GIMAP1 TPST2 SRC TRIM21 TLR4 LCP2 TRIM5 BIRC3 FLOT2 PSENEN SERINC5 LILRB3 ARHGDIA RPS21 SLC8A1 DOK3 CLIC1 SMS DYNLT3 HIVEP2 ACOX1 NAGK CYSLTR2 AIM2 FAS MAP3K2 SULT1A1 MANF PABPC1 SNX10 ARID3A NLRP12 S100A4 CALCOCO2 IL1RN CIDEB RNF125 CIZ1 MKNK2 CACYBP RALB EIF4EBP2 LAPTM5 FYTTD1 LAMTOR1 GTPBP1 GRAMD1A TMEM229B CCT5 ARHGAP9 KLF6 AGO1 LGALS1 HMGB2 ZNF385A DDX24 LRRC59 TUT7 STAT2 LRRK2 KCMF1 KLF2 P2RY13 GM2A TAPBP NOP53 CASP2 ARF6 CD14 JUND MTA1 ATF4 ARID5B ULK1 SPART GRK2 LST1 CDC42EP3 MXD4 EIF4G3 OXA1L VASP APOL1 FUCA1 RASGRP2 LBR ISG20 NISCH IGFLR1 CERK LHFPL2 IFIT3 PLAC8 ZNF672 ASCL2 CBX4 DNAJC15 RAPGEF1 FCGRT CRTC3 ADD3 RPL12 DAPK1 IFNGR1 RGS10 CREBL2 SELL MYH9 TMT1A RPS14 FRAT2 NCOA3 PDIA3 EIF4B CPD SMARCA2 AP1AR PRPF38B ANKRD13D ACTN1 MAPKAPK3 CLMN RAB27A RPL14 ID2 RPL37A TMEM109 HACD4 CASP1 OSBPL11 MYD88 MRPL34 KIAA0513 ACTR2 FARP2 RPL41 CALR LDHA TMED7 PPA1 DHTKD1 USP22 SELENOK PADI4 RNASET2 DHX58 SERPINB9 UBE2N CHMP2B LITAF HSPA1A RPL30 PPM1M CCL3L3 DNAJA1 LCP1 DMXL2 PTPRE ERP29 HSPE1 BRD3 ZFP36 RGS18 RPL27 MYO1G MTHFD2 CXCL8 TAX1BP1 PLOD1 FOXP1 KIAA0319L TMEM131L CCRL2 PRDM1 DOCK8 WSB1 SP140 MCUB ZNFX1 SLC25A40 NIN RRAS FES TCP1 TSC22D3 SCO2 C5AR1 CNDP2 PLD3 PSME1 SRGN RFX1 NAMPT SNAP23 POLK DUSP5 RAB3D SOCS1 HIVEP3 HSP90AA1 SEPTIN4 PIK3AP1 IFI16 ATP5MC2 DSE SIK3 RPL7 RPS19 PFKFB3 RPL9 SCARB2 PLAUR C2 LY86 DGCR2 NFKBIA SFPQ NFKB1 RPLP0 ADM RPS12 IMPA2 IFFO1 EEF1D LPIN2 RNASE6 MOSPD2 ZNRF2 ZBED11 SRP19 IER2 ANP32A BTN2A2 POLB FAM117A HMG20B TET2 RHBDF2 SMAD5 MNDA EIF2A TRIM22 VCAN GBP4 ASAH1 MS4A6A ADAP2 RNF41 NACC2 RASSF1 GCNT1 P2RY6 RPS18 SLC31A2 RGL1 PTPRC VAMP8 TIPRL LGALS9 PSMB2 MYOF DEF8 CTSD PIM1 TBC1D10B OPTN PLAAT4 FOLR3 CUX1 CTSO RPL5 ANP32B PRAM1 EVI5 PSMA3 PNPLA2 GPI SEPHS2 RPS27 PSMB3 ATP2B4 ARRDC3 NOA1 GALNT7 AGPAT5 TBXAS1 CXXC5 CAB39 RIGI VMP1 ARFGAP3 UBXN11 FAM217B F5 H1-10 SEPTIN6 TOMM20 SIGLEC1 PKM TFEC SLC44A2 RNF213 GCH1 DENND1B ARPC1B KAT2B TRIM25 MGST1 CXCR4 HPSE SAFB2 ARLN PRKDC CARD19 XIAP CARD8 MS4A14 DYNC1I2 ADISSP CACUL1 NHSL2 ZKSCAN1 PDE7A RAPGEF2 FRAT1 GBP5 ARHGAP17 ATP1B3 HSP90AB1 TPT1 MAP3K8 RPL23A PRKACA ZC3H12A ARL5B HNRNPA2B1 APOBEC3C LAP3 ARGLU1 HLA-DRA CUL1 HYOU1 TOM1 ST3GAL2 CD300LF MEGF9 RPL23 PPM1F PCGF5 HERC5 ITPR2 SPTSSA KLHL8 TMSB4X NHERF1 LRP1 LACTB GNAI2 BLVRA PICALM MYADM PSME2 FCGR1A CDC50A GUK1 DEF6 MAST3 PDE4B CD69 MX2 CAMK1D COTL1 DSC2 PFN1 SHFL CERS6 LGALS2 RAB4A RBPJ ADAM10 MRPS34 USP15 BBX METTL9 SAT1 ME2 GLIPR1 ORMDL2 MAVS EPSTI1 SEC24D LMBRD1 RBBP6 RPS2 ARL5A SULF2 IFITM3 EWSR1 CD37 MAPK14 DNAJB1 HLA-DQA2 ZFHX3 MYL12B ACSL1 APOBEC3A PHF21A GLS NPC2 USP25 APOL2 ENO1 TACC3 PPP4R1 APH1A MBD4 RPL10 HIF1A CD93 RPL35A BANK1 GPX4 OSCAR TRA2B PDLIM7 DHRS7 UBA1 SMCHD1 MAP2K1 SLTM PLP2 NRM CYP1B1 VNN2 PHF20 CSF1R OGFRL1 HSBP1 ANXA1 WBP1L CCDC88C CMTM6 KCTD12 HNRNPR IFI44L ZNF106 S1PR3 GK ECE1 TNS3 PLEK SAMD9 TBL1X DCK MAP3K3 TTC7A BTG1 AHNAK QARS1 PSMB8 CDK2AP2 ITGA4 NABP1 IMPDH1 TNFSF10 MSL1 TUBA1B UBE2L6 TPMT ZNF770 LRRFIP1 ABTB1 BCL3 RIC1 CYP27A1 IGBP1 PLEKHO1 IRAK3 ARRDC1 TM9SF2 PSMA4 PNN TGFB1 NINJ1 EIF2S3 TMEM123 NRROS SLC7A7 FGL2 TRIB1 IFIH1 NCOR2 SEMA4A KDM2B HMGCS1 XPO1 SNX20 CD300LB AOAH DYSF CHST11 RPL29 HLA-DMB PECAM1 DYNLL1 GPBP1 AGO4 SPECC1 AHSA1 CPPED1 CDA ACTG1 S100A6 TALDO1 GBP2 CSTA THOC7 UBXN4 RPS4X PALM2AKAP2 STXBP2 LILRB1 PABPC4 ANXA6 JUP P4HA1 NEDD9 IER3 ITGAM CD86 FEM1C ITGB2 RPS17 MAN2A2 UBE2R2 SESN3 MXI1 HNRNPH1 RNF149 SLC25A28 ZMAT3 PARP12 TIMP2 RPS15 RNF19B ACTR10 LYST ITGB7 EEF1B2 FAM241A AGO2 ECH1 NECAP2 CALHM6 STAT1 CCNI UBE2Z ARHGEF3 RFFL FHL3 CAPZA2 HELZ2 IDI1 PPP1R15A ADAR PRRC2B BCL6 F11R STARD4 FUBP1 KLF7 TMEM71 TGFBI GLG1 RB1 ICAM1 TMX1 SOS1 TBC1D9 MAT2B PSMA5 CD40 HRH2 IFIT2 USP6NL PGD CREM AKR1A1 DTX3L FBXO7 CAPG PTPN18 AIF1 DAPP1 TNFRSF1B AGPAT3 R3HDM2 LILRA6 CNN2 NIBAN2 CDC42SE2 RASSF3 SH3KBP1 CERS2 NUP214 SGTB DNMT1 MFNG MANBA SBNO2 SSBP2 UBE2D1 CMTR1 UBE2A RPL21 SLC40A1 RASGRP4 MSRB1 MAZ SNAPC3 TPM3 FAM91A1 LIMK2 SCML1 HOMER3 TTYH3 RBM5 CYBB STK3 SNRPD3 NRIP1 ARHGAP26 PLXNC1 RPL37 N4BP2L1 SRSF6 KLF11 PADI2 MAFB CTSS VAV1 C3orf38 ZBTB44 TOMM7 BCL2A1 TMEM131 ZDHHC7 RPL10A CSGALNACT2 MACROH2A1 SPINT1 NLRP1 TOB2 SNTB1 SYNE3 ALDH3B1 CD68 GAPT ZBTB7A MAPRE2 ERP44 CD55 MT2A RNF115 RPS29 SSH2 EDN1 PXN S100A9 SERPING1 LIMS1 TMEM106A RAB5C RPLP1 RSL24D1 LILRA2 S100A12 NACA OLIG1 FMR1 LPXN CCR2 HLA-DMA SNX30 CAPN2 PARP9 RNF13 ADAM8 COX4I1 SH2D3C ETV6 TMX4 KCNE3 TAP2 RTN3 BRI3BP ITPRIPL2 CD52 ZFP36L2 PML YPEL2 BASP1 EIF4EBP1 TRAF3IP3 ATXN1 AKNA SERPINB1 GNA12 CD36 KLHL5 LY96 POLR1D PARP11 GDI2 IL6ST ELK1 HLA-DOA STX17 ZFP36L1 GBP3 C6orf62 RFX5 TNRC6B TRIM26 PRMT2IP PDIA4 RPS28 DDX60L DNAJC1 PATL1 ACOT9 OAS2 STOM SPN LPGAT1 TFG SLAMF7 CD2AP TTL TIAM1 DGKD MAP2K3 MICAL2 PELI2 SORL1 TBC1D2 GPR84 COX17 KDELR1 GPN3 CELF1 RNF181 ARL4C RPL11 SOCS3 RPL6 UTRN FLNA CYTIP APBB1IP SLC39A8 PKN1 SAP30 SOS2 RPS15A RASSF2 OTUD1 PTPA STX10 CAMKK2 ARHGEF1 PHF12 SRSF3 PID1 CD82 TNFSF13B SCIMP HPCAL1 PREX1 NSD3 KMO ALAS1 GHDC VIM LILRB2 TUBA4A CD47 G6PD ERO1A DYNLT1 RABGAP1L SUN2 PRKX JAML RPL4 NCF2 HSPA8 S100A10 ACTR1B MID1IP1 EML4 NMI IFI35 BLOC1S6 GSAP PHF11 RBP7 HSPH1 DNAJC3 GIMAP7 VPS26B INTS8 VCPIP1 ERAP2 MARCHF1 SLCO3A1 MSR1 EEF2 ATG7 G3BP2 TYMP PTGES3 AGTRAP CXCL9 RHOB LRRC8C SLAMF8 SLC16A6 C19orf38 RACK1 RTN4 UCP2 JUN FBRSL1 ARHGDIB RUFY3 TRIM14 CCL3 APOL6 KCNJ2 LTA4H RPL19 RSAD2 RAB32 CHD1 ZNG1B ATG3 PSMA2 NDFIP1 ITGA5 CX3CR1 WAS IL2RG H3-3B INPP5D ST3GAL1 DDX60 SP140L ITGAX SPATS2L ADGRE5 ATF3 EEF1A1 RPS10 SEC11A RNF130 PTP4A2 HSPB1 ST3GAL5 TTC3 SIGLEC7 SDF2L1 PTGIR PAQR8 PFKP SFT2D2 CASP4 RPLP2 NEXN RSL1D1 SMARCA5 DNAJC13 CXCL16 PAK1 CLEC2B CD300E ATP2B1 ATP6V0B CCDC50 THBS1 CD300A CALM1 STX11 PSMB1 CD63 VPS9D1 CYRIB SSBP3 RARA P2RY14 MESD ST8SIA4 KLHL24 XKR8 CTNNBIP1 LILRB4 UBAC1 RPS20 RPS3 CYLD CD74 FTH1 SNX18 MAPKAPK2 TRANK1 CGAS KCNAB2 ARHGEF40 PRKCSH HDAC7 MORF4L2 SSB ATF5 RERE BST1 SLA CASP10 C1orf162 RMND5A QSOX1 PCMTD2 ARAP1 ADIPOR1 SNRPB2 ENG RFK MAP4K4 CNIH1 APOL4 NUMB PLCB2 GRN ARHGAP25 ANKRD13A NANS ADNP FAM168B APOBEC3G ASPHD2 WDR41 AZI2 XRN1 HLA-DPB1 ACSL4 ANTXR2 ARMH1 UBXN1 MAPK3 HSPA4 ABR RPL26 SAR1A ACAP2 HLA-F CCNY CCT4 SIPA1L1 EVI2A TASL ABHD5 IVNS1ABP HLA-DQB1 HERPUD1 ATP2A2 ASPH TUBA1A SUSD6 TAOK3 GNAQ MEF2C RPL7A PINK1 PTPN6 PEA15 PRKAR1A CDK19 TRABD ALCAM NUP210 PYCARD TRIM8 CTSL B4GALT5 SZRD1 HCK IL27RA DNASE2 RPS7 BAZ1A VAMP5 LIMD2 SRPK2 ETV7 FYN SWAP70 CALM2 ZNF467 SLC25A5 CNOT2 MAGT1 CD44 LY6E IFI6 DUSP1 CTSH TUG1 EIF1 MS4A7 PITPNM1 SQSTM1 PHACTR2 IRAK1 NUDT3 GSTK1 TRAM1 GRK3 HLA-DRB1 VSIR RAB31 CLEC7A RPS23 RBM33 SF3A1 YWHAQ LPCAT1 CSF2RB GLIPR2 NUCB1 GRINA BLVRB TAGAP DRAP1 RPAP3 JAZF1 ADGRE2 COLGALT1 PRELID1 UBE4B DDX17 C21orf91 MRPL14 MAFG PPP2R5A PRR12 TYK2 INSR ARF3 KLHDC7B EIF3E OAS1 SUB1 SMCO4 RNF166 SLC11A1 DGAT2 FOS TPCN1 RBBP4 VSTM1 KARS1 COMT EGR1 CSNK2A2 ETHE1 HOOK3 SEPTIN9 GRAMD1B RPL31 NLRC5 TRAFD1 TAP1 FUS LEPROTL1 JUNB PGM2 PNISR UTP6 PTK2B NCOA4 WASF2 RHOQ ARF4 CIITA DECR1 HSP90B1 DPEP2 FZD2 GLUL FGD2 HDGF LSP1 DEK HSD17B11 NPL VAMP2 MCEMP1 FYB1 PLXDC2 IQGAP2 P2RX7 CCL2 LYSMD2 UBXN2B FPR1 TLR5 RPL32 NSA2 RPL8 MBP TMEM170B TXN HAPLN3 CORO1A TM9SF4 IL13RA1 KDM4B HLA-C VCL FHOD1 BIN2 CLIC4 EMC7 JARID2 EMB SLC25A11 GADD45B TLR1 ICAM3 CBL APOL3 PTEN BPTF SH3BGRL3 ARHGAP5 FBXW7 KIAA0232 REX1BD RPL36 AKAP13 CCDC28A PLEC RBCK1 CTDSP1 NFAM1 HSPA1B IL16 TENT5A FOXO3 DNAJB11 SAMD4A RPL36A CRISPLD2 CALCOCO1 HVCN1 MYO9B EIF2AK2 RAB14 CITED2 GRK6 TP53INP1 MRPL33 C16orf54 TSPO UQCRB GPBAR1 IRF7 ATP11A HNMT FRMD3 CXCR2 CD48 HSPD1 EIF3H XRN2 ALDH2 RPL3 RPS8 BMF C19orf12 RPS24 IPO7 FBP1 CLEC10A RUNX3 RPS11 KDM6B NPM1 YPEL3 SORT1 VRK2 ALDH1A1 IFIT1 ACTR3 AQP9 EGR2 PLXND1 ELF4 CEBPD CHORDC1 HNRNPK PHF3 MGST3 SOX4 ZYG11B UBE2E1 SLC6A12 MLXIP NFE2 TXNRD1 ZC3HAV1 MPP7 HLA-DQA1 MT-ND3 CRTAP TIPE1 LMNB1 UBE2D3 NFATC3 JAK2 ATP5IF1 HLA-DRB5 CAPZA1 SLC6A6 CD274 SNRPG CNPY3 DOCK2 RNF114 TM7SF3 HK2 HIPK2 SRGAP2 FCGR2B FNBP1 HNRNPA0 SLC2A6 TUBB POMP GALNT2 CD53 RPL22 MARF1 CD59 ADGRE1 OSBPL3 PHF23 IRF8 ORMDL1 LTB4R ARL6IP5 TNFAIP8 IL15RA TNFAIP2 FOXN2 UBXN7 BCL2L11 CASP8 RNF44 RNF167 NFXL1 APAF1 CCDC69 HLA-DPA1 NIBAN1 PLEKHA2 SIRPA SDC3 EFR3A HEXB SC5D RFLNB DNPEP RAB8A LGALS3BP GALNT1 PRDM2 IFIT5 RAC2 IFI44 MTMR11 RRAGC CXCL10 BST2 EIF5A DENND3 SCAF11 PALLD RBM25 CARD16 CLEC4E TBL1XR1 ATXN2L CAT NFIX DESI1 CHMP5 IL18BP MIMS2 YPEL5 ZFYVE16 YWHAE S100A8 PPT1 CDKN1A LACC1 SNN WDFY1 DGKZ TRPC4AP FAR1 TXNIP KDM1B PXK PYGL SPPL2A EIF3F EDEM1 TMEM154 C1GALT1C1 MAN2A1 ZFAND5 MAPK1 PNKD CCNYL1 STAT3 TLE3 DOCK5 ABCA7 G0S2 SMIM3 MVP FCN1 SPSB3 GPX1 COX7A2L RSRP1 PSMB9 DDHD1 STIP1 RPS6 IRF1 RBMS1 EIF4G2 WNK1 IGF2BP2 ASRGL1 PTPRJ

Column: BLOODA_ADV-2025-016213-mmc3.xlsx-4I_-_DEGs_IFNGvsUnstim-gene
Genes (1059): S100P CCNL1 CCNG2 KMT2C TAGAP TAP2 CARD8 IRF2BPL MSN CHST15 IFIT1 RBBP6 FLOT1 FGL2 CGAS PLBD1 SRRM2 UBE2B LRRFIP1 NUP214 GCLM TAPBP MAT2B SLC15A4 NHSL2 CELF2 LACTB SOCS1 GRINA ADM BNIP2 CRISPLD2 BCLAF1 LAMP2 NHERF1 STK40 DENND3 EIF4G2 TSC22D4 ATP6V1G1 RAF1 BIN2 UBL5 ARHGAP30 EHBP1L1 NFAM1 TLN1 TMEM140 GPCPD1 PLEKHG3 CD59 ADGRE2 MT2A S100A11 CD274 PHF11 RILPL2 ITGA5 TRIM38 ARID1A STAT3 LILRB2 STAT1 DCAF12 BID SNAP23 GBP5 CASP1 SERINC3 FCN1 CMPK2 PRMT2IP LYN SLC2A3 PSTPIP2 C5AR1 PI3 PHF12 TAP1 PFN1 CD37 P2RY14 HSPA6 PDE4B ABTB1 DRAP1 GPR65 TMEM167B MXD1 UBR2 FBXL5 TGFBR2 ITGAX KATNBL1 XRN1 TYK2 RHOB ARHGEF2 RBM39 NUAK2 RB1CC1 FAS SRSF5 SERPING1 C5AR2 FCGR1A NRBF2 CYLD AIM2 HLX TYROBP CTDSP2 GBP3 PPP3CA ELOVL5 MLKL APOBR FERMT3 APBB1IP GNAS WTAP MMP9 DUSP5 MIA3 MARK2 OAZ2 PAPOLA GNG2 CYBA RIPK1 SORT1 KDSR TUT7 PARP8 RAB5B TMSB10 DOCK5 CEACAM1 HMGB2 KLF3 HSPA1A EVI2A MSRB1 LCP2 SUN2 GCH1 GK CEBPB MYADM PTBP3 PTPRJ FCER1G EML4 COTL1 AIF1 IL4R STAU1 GRK2 PYCARD FCGR2B CSDE1 RIGI GRK6 MAP3K3 CD69 SAMHD1 PTPN6 CNIH4 GNS PTEN PRDM1 CD82 PRKAR1A OASL CSK DTX3L IFITM3 PTGS2 FAM120A TRIOBP CASP8 APMAP CD302 PXN SIGLEC10 SMCHD1 MVP RNF149 STX11 GRB2 TNFSF10 ACTN1 SELPLG LPCAT2 RPS27A LPGAT1 BST2 HLA-E SF3B1 TLE3 TFEC CXCR2 CD14 TRIB1 B4GALT5 SIGLEC5 CNPY3 NABP1 RNF144B YIPF3 PIM2 ZCCHC2 IFI44 BASP1 ETV6 DOK3 IRF2 TAGLN2 C9orf72 CLIC1 CYP4F3 IFI6 MAPKAPK2 STX3 UBE2D1 SEMA4A CEACAM3 PABPC1 PLEKHO2 BAZ2B LTB GRN MAP7D1 IVNS1ABP RESF1 ICAM1 CTSC ARHGEF1 ACTB ARPC5 TLR8 ARHGAP25 BCL2A1 PGS1 ZMIZ1 KCNJ15 SLC15A3 KLF6 PSMA4 SIPA1 C21orf91 SEMA4B ANXA11 TLR2 IQSEC1 LIMK2 CMIP WASF2 CD47 FTH1 WARS1 PECAM1 S100A6 CPD STK4 CDC42SE2 GLUL SOCS3 RBMS1 SEC14L1 NT5C3A TMX4 WSB1 JMJD1C GNAI2 THEMIS2 ZC3HAV1 TMBIM6 SKI GSTK1 F11R PDCD4 RHOA WAC RFLNB RELA SETX CMTM2 MX1 OSBPL8 MYO1F PHF3 UBE2D3 CRLF3 ZYX OSTF1 HNRNPUL1 JARID2 RAB8A APOL1 CD300A PML RIPK2 TACC1 GPSM3 FCGR3A TRIM56 YWHAB TNFRSF1A FLOT2 LAMP3 MOB3A MYH9 SF1 TNIP1 PLCB2 CFLAR DEK DAPP1 SEPTIN7 VASP S100A12 ACTG1 PAK2 FURIN RNF167 IRAG2 NR3C1 FGR G0S2 GNA13 STXBP2 ATF3 ADAR IFNGR1 CSRNP1 RASGRP4 PHC2 HK1 ZBTB7B HNRNPH2 TNFAIP2 LYST NAGK HELZ2 S100A4 KPNB1 VAMP5 XAF1 SH3BP2 PTP4A2 EP300 ACAP2 GBP4 CHMP2B PSMB4 LIMD2 CHST11 IL17RA IFNAR1 NEDD9 CREM KLF5 CDA TNFRSF1B TRANK1 ETV7 TMSB4X RNF24 IMPDH1 PSMB8 IFI35 KDM4B SMG1 ARHGDIB VNN2 BTG1 CAPZA2 YY1 CCL4 SIRPB1 USP15 ARPC2 PRKCB PLP2 TNFRSF10C SQOR IQGAP1 CREBBP PLSCR1 CALM1 CARD16 HCAR3 EFHD2 MBD2 LAP3 ATP6V0E1 SARAF LST1 TXN OAS2 BCL3 SLC12A6 HERC5 NCOA4 PPP3R1 INKA2 CYBC1 TLR1 P2RY13 SERPINA1 HSP90AA1 PGLYRP1 PPP1R15A SAMD9L HSD17B11 RASSF2 NBN HIVEP2 NT5C2 TMEM71 GNAI3 CEP63 CAMKK2 FKBP1A CMTM6 LBR VAMP3 AQP9 CREBRF CD164 SNN ACOX1 KARS1 LRRC25 OSBPL11 RIPOR2 AMD1 SLC11A1 PARP9 SPOPL NUMB NOTCH1 GDI1 LSP1 IRF1 LITAF RAB27A RNF213 IRF7 SNRNP27 ARFIP1 YWHAZ LMO2 FPR1 DYNLT1 ZNF267 PROK2 RYBP SP110 GLT1D1 ITSN2 TCIRG1 HSPA5 ISG15 SERPINB1 UBA1 TAOK3 ZNF200 GSK3A LY6E RARA PTPRE CCNI PYGL LGALS8 TANK S100A8 MYL12A RHBDF2 CD44 MACROH2A1 GNB1 MBP CXCL8 APLP2 MORC3 LPIN2 SLC6A6 CLEC4D PRR5L EMP3 CYTIP STEAP4 BAZ1A LGALS9 IFIT2 ALOX5 EIF4E3 JUND CSNK1G2 GAPDH TKT SNX3 LILRB3 NFE2L2 BCL6 ARID3A SUSD6 TRIR HCK SLC40A1 ARF3 TLR4 IGSF6 FOS NINJ1 CAP1 GSN SERPINB9 SEPHS2 KDM2A TRAPPC1 CPPED1 CDKN2D UBE2W MBD6 IFIT5 ADAM10 UBA52 ALOX5AP STX12 CD55 RAB11B ZDHHC18 RCSD1 NDEL1 DDX6 SSB ARRDC3 ELF4 IL6R ATF6 AFF1 QKI MLF2 CD46 PAG1 PSMD4 PNPLA2 DENND5A POMP FGD3 ZNF467 RELT FCGRT HIPK3 CHD1 NFKBIA RTN4 BATF2 OAS3 RTN3 KLF2 TOP1 VCPIP1 RAC2 ACSL4 NOP10 EIF1 SPI1 H2AZ1 RAB31 DHRS7 SNX10 CYTH4 SLFN5 ZNFX1 CISH FYTTD1 WAS UBC FAM107B SPEN PITPNA STAT6 RALB RGS19 ERGIC1 PHF20L1 GIMAP8 NCOA7 OS9 TIMP2 IL13RA1 RASSF3 ELF1 CAT PELI1 IL2RG WNK1 TDP2 RPS9 TPM3 HCLS1 PIK3AP1 ANPEP MARF1 AGTRAP BNIP3L ANP32A PTK2B SLA RNF44 UBE2J1 STK24 EEF1D ZBP1 PAIP2 RAD21 APOL2 IL18RAP IFI16 SH3KBP1 CHMP4B RNF13 CCL3L3 IL16 UBE2R2 CPEB4 ICAM3 CNBP ASAP1 LY96 FMNL1 PGD LAMTOR4 SMAP2 FNDC3B GADD45B ST8SIA4 STAG2 GPBP1 LTA4H IGF2R IER3 EIF2AK2 TMEM127 USP10 ROCK1 PBX2 PLXNC1 CCL4L2 MID1IP1 FCGR3B SIGLEC14 PACSIN2 PADI2 IRF9 NFKBIZ FRAT2 TET2 H2AC6 KIAA0040 TRIM21 CASP4 VSIR BATF WDFY3 WDR26 VIM TMEM59 PADI4 CR1 YPEL3 RBM47 PDLIM7 IMPA2 ERBIN ZBTB7A SLK RAB10 TMEM154 ZNF24 PATL1 IER2 TXNIP MKRN1 SDCBP ANKRD13A TRIM22 AKT1 RAB20 HDGF DSC2 LYZ BRD4 ANXA3 CCNY NBEAL2 PTPRC PIP4P2 GIMAP4 DUSP1 ZFP36L2 WIPF2 TALDO1 PRKCD OGA RGS2 SLC16A3 MAPK14 ATG3 TLR6 ARRB2 GSK3B MPEG1 GLIPR2 RAB5IF ITPK1 CD53 KCNE3 SEC24D BSG MX2 EVI2B CREB5 WDR1 ITM2B IFIT3 SAT1 CSF2RB ARHGAP9 FKBP8 ATP6V1A MYL6 ISG20 RAB2A INPP5D SSH2 CLEC4E SH2D3C NUFIP2 DBNL NIN CLEC12A FFAR2 SIRPA PNRC1 GSR CXCR4 CTDSP1 IFNGR2 C16orf54 TMEM50A PPP1R3B SYF2 TSC22D3 SHISA5 NUCB1 AMPD2 TGOLN2 TPT1 CDIPT MEGF9 ARPC1B TLE4 PSMB3 SNX1 MAPK1 CHD2 HAPSTR1 SBNO2 YPEL5 DNAJA1 UBE2L6 PRPF40A NCF2 KDM6B MCTP2 BOD1L1 RSAD2 FGFR1OP2 BAZ2A STK17B RAB11FIP1 XPO6 RAB7A LAMP1 PPP1R9B FNBP1 PARVG CHMP1B PIK3R5 SLC25A37 HIP1 NMI SSU72 MYL12B RHOH PCBP1 ZFP36 CASP5 CALM2 STAT5B PPP2R5C SQSTM1 CSTA PIP4K2A KMT2E CDC42SE1 HELB MYD88 TAB2 HM13 MAP3K2 CCR1 B4GALT1 MARCKSL1 PPP1R12A HVCN1 CLEC2B CSTB RAB1A RAB3D CHMP2A MIDN SECTM1 H3-3B MCL1 ADAM8 MAPK3 GTF2B ANTXR2 ATP6V1B2 PLAAT4 TBL1X SCARF1 PPP4R2 RNASET2 CNN2 NIPBL CCRL2 GNAQ NAMPT BECN1 UBN1 ANKRD22 PLEKHO1 RAP1A DEDD2 FES IFNAR2 SERP1 PARP14 AKAP13 DICER1 SORL1 ERLIN1 CHMP3 PTPN1 KCNJ2 RHOQ RBCK1 ACSL1 PPP2R2A HPCAL1 PHACTR2 PSENEN EPSTI1 RNF130 CD93 PHIP MKNK2 CEMIP2 GBP1 ZBTB18 SNX20 STK38 SAMD9 RXRA SPATA13 TRIM25 PPP2R5A XRCC5 BTG2 IL1RN RASSF5 TERF2IP GNB4 ATP6V0D1 RPL28 TNFSF14 R3HDM4 PRELID1 EIF4G3 IFITM1 RNF19B ZNF106 SNRK ITPRID2 RNASEL ABHD2 FAM53C ELF2 SIPA1L2 PLEK PILRA BRD2 AKNA CAB39 ITGB2 BICD2 QPCT JAML RERE VAMP2 SKIL PSME3 CDC42 CALM3 AGO4 STAT2 MAP4K4 CFL1 MTMR3 ARID4B DDX60L PRKACA IL1R2 ASAH1 TRAFD1 SLC44A2 JAK1 USP25 FRAT1 PPP4C CREG1 FAM117A PIAS1 ALPL ADGRE5 LRG1 STOM DDX21 RSRP1 ECE1 CBL PAK1 CPNE1 DAZAP2 MAP2K3 MGAM ATP5F1E SH3GLB1 GAPT PIK3CD SYK ATG16L2 NIBAN1 LAPTM5 PTPN12 NUB1 CXCR1 CDC73 ATP6V0B HIF1A GLIPR1 CLEC7A CHMP5 DENND4A LILRA5 GCA PLPPR2 MARCKS FPR2 PPP1R18 RGS18 RHOG G6PD CDKN1A NFXL1 MYO9B FCGR2A TNFSF13B B3GNT5 MTPN CORO1A MSL1 IDI1 CDS2 STAT5A OAZ1 HNRNPF OAS1 PPP4R1 CBFA2T3 PSMB9 MME SHKBP1 PTTG1IP EHD1 SH3BGRL3 APOL6 ARLN TYMP ZFP36L1 PSAP KIAA0319L STK10 OGFRL1 RPS6KA1 RAC1 ZNF217 ST3GAL2 RASGRP2 HCAR2 SOS2 HSDL2 IRF2BP2 PSME1 HNRNPK IFIH1 MIER1 TNFAIP6 IL1B PLAUR CDC42EP3 ARAP1 DDX17 TIFA KAT6A CFD SP100 AP5B1 ARPC4 DUSP6 FYB1 PIM1 TNKS2 CXCL16 S100A9 RPS2 MMP25 H2BC21 FAM8A1 CNDP2 LASP1 CYBB ZNF652 SEMA4D GBP2 SP140 DDX60 KIF5B GIT2 LILRA2 TECPR2 ATP11B
